Source: Rummagene, which extracts columns of genes from supplementary tables. Genes are given as human symbols even where the study used another organism, and not in the table's order.

Genes (35): AGL ANXA7 ASS1 BCAS2 CALR CLIC1 CPNE3 CRABP2 CSRP1 EEF1D EIF4A3 HMGB1 HSP90B1 HTATSF1 IDH3B IPO8 KPNA4 KPNA6 MAP2K2 MIF NDUFS2 PDIA3 PHB1 PPM1G PRDX6 PRPF4 PSMA4 PTGES ROCK2 RPA1 RPLP0 S100A11 SDCBP UBA1 UBE2C
Column: mmc1.pdf-1-NACA

Genes (36): ABHD14B ACACA ADAR BOP1 CSNK1A1 CSTF1 CSTF3 DNM2 DOCK7 EIF2B5 FHL2 FIP1L1 FXR2 GPKOW GPS1 IK MACROD1 MAP2K3 NAP1L4 NCAPG NCAPG2 NCAPH NOL9 PDS5A POLD2 PRPF38A RBM14 RNPS1 RPS18 RPS4X RPS6 SEPHS1 SQSTM1 SRP54 TAB1 THOC2
Column: mmc1.pdf-2-BAG6

Genes (17): BCCIP BCLAF1 DDX20 KLC2 LAS1L ORC3 OSGEP PPME1 RCOR1 SAE1 SRP68 SUPT16H TBL1XR1 TIGAR UBA2 UBE2Z VTA1
Column: mmc1.pdf-3-MRI1

Genes (35): ANXA1 ASS1 CALM3 CKB CNOT4 CTNND1 DAPK3 DPM1 GEMIN2 HMGB1 HSPA4L JUP KRT18 LDHA NDUFAB1 NDUFB5 NR2F6 PABPC1 PDPK1 PFKFB2 PFKM PIK3C2A PIK3C2B POLA1 PSIP1 PSMG1 RPS6KA4 RPSA SGTA SUPT5H TAF4 TXN UCHL3 ZMPSTE24 ZRANB2
Column: mmc3.pdf-1-UBA6

Genes (37): AKR1C3 ALDH1B1 ALDH7A1 ARHGDIA ATRX CLIP1 CMPK1 CTNNB1 DNAJB1 DSP DUSP3 EIF1 GTF2E1 GTF2E2 HNRNPM MDH2 MFAP1 MKI67 MSH2 NASP POLD1 PRDX6 PSMA5 PSMB1 PSMB4 PTPN2 RPL12 RPL35 RPL5 RPS10 RPS27 RPS6KA3 RXRB STAT5B STIP1 TKT UBA1
Column: mmc3.pdf-2-RPS2

Genes (37): CEBPZ CHAF1B CSNK2B CSTF1 FAU FOXK1 G3BP1 GNAS GTF3C1 ITPR1 KRR1 LBR PABPC4 PCM1 PRKCD RBM10 RCN2 RPL23A RPS15 RPS23 RPS24 RPS25 RPS27A RPS28 RPS29 RPS3A SQSTM1 SRP54 TAP2 TBL3 TFCP2 TLE3 TMEM33 TRIP12 YWHAE YWHAZ ZNF638
Column: mmc3.pdf-3-NPEPPS

Genes (37): ANP32B BBX BRAT1 CDCA8 COX15 CWF19L1 DDB1 DDX42 DECR1 DHCR24 GATAD2A HNRNPUL2 INTS3 INTS5 ITPRIP MRPS31 MYPN NAA40 NDRG1 NFATC2IP NUP188 PABPN1 PBRM1 RBBP7 RPRD2 SERBP1 SF3A1 SPTY2D1 SUPT6H TRIP10 TSN TTN UBE2S UBR2 UPF1 URGCP ZCCHC8
Column: mmc3.pdf-4-NONO

Genes (37): ACAT2 AGAP3 ALG2 ANAPC1 ANLN CERS2 CHMP4B DCP1A DDX18 DMAP1 ERGIC1 GINS3 HNRNPUL1 INPP5K LPP LRRC59 MED12 MED20 NACC1 NSUN5 OLA1 OSGEP PARK7 PPWD1 QKI RBM12 RBM17 RIOK1 SGPP1 SMARCAD1 SMG1 SPC25 THOC3 UBE2T UBL5 UHRF2 UQCC2
Column: mmc3.pdf-5-EMG1

Genes (30): ARMCX3 CD2AP CNOT7 COPS3 DICER1 FAF1 FASTKD2 IGF2BP2 KDM5B MAT2B MYO6 NDUFA13 NUB1 PFDN2 PIN4 POLDIP2 RBM19 RPL36 RRN3 SCML2 SF3B6 STRAP TAF6L TLK1 TRMT1 TTF2 UBA2 VDAC3 WDR3 ZMYND8
Column: mmc3.pdf-6-COMMD8

Genes (21): BRMS1 CGGBP1 CLN6 CTNNA2 ERCC5 FASTKD3 GOLGA4 HENMT1 INTS9 NAA16 NOP16 PAK2 PHF10 PIR PTP4A1 RPS6KB1 SETD1A SPRYD4 TMEM70 TXNL4A ZNF629
Column: mmc4.pdf-0-BRAF

Paper: PMC10794928
